Paper: PMC4306233
Gene lists read by software from the paper's tables and supplementary files (Rummagene). Names were converted to human gene symbols, whatever the organism studied; row order is not kept.

Column: v1.xml-Table_1-F-boxprotein
Genes (21): FBXO5 FBXO31 SKP2 FBXL3 FBXO32 FBXO45 FBXO15 FBXO9 FBXO4 FBXL2 CCNF FBXW7 FBXW8 FBH1 FBXO7 KDM2B FBXL20 FBXL5 FBXO11 FBXO10 FBXO2

Column: v1.xml-Table_2-F-boxprotein
Genes (7): FBXW7 FBXO4 FBXO11 FBXW8 FBXL3 FBH1 CCNF
